Paper: PMC12167932 (part 6 of 6)
Source: Rummagene, which extracts columns of genes from supplementary tables. Genes are given as human symbols even where the study used another organism, and not in the table's order.

Column: can-24-3023_supplementary_table_6_suppst6.xlsx-S6M-Ensembl; can-24-3023_supplementary_table_6_suppst6.xlsx-S6M-HGNC; can-24-3023_supplementary_table_6_suppst6.xlsx-S6M-HGNC_Unique
Genes (113): TFPI, METTL26, ECM1, FERMT2, FABP7, TRIB3, ACTA2, ZBTB16, GLUD1, TMTC2, RPS25, TPM3, TCF7L2, VPS36, ARRDC3, CCDC82, SFMBT2, RPS7, PELI1, SLC41A3, REXO2, TANC1, DIXDC1, TCEA3, KLHDC4, CFAP68, MZB1, CNN3, ATL1, CUTC, SUN2, HCAR1, ITM2C, TNFAIP8, RPL3, ADGRL3, PHLDA1, CRISP3, INPP5J, PRSS23, SEMA3E, SMIM22, EIF3D, PYDC1, CP, COL2A1, SLC26A3, EIF4E3, SORL1, CCND1, POLR3K, GLUL, PDLIM1, COX6C, NME4, NNMT, RPL5, FSIP1, RAB11B, ATP5MG, EIF3L, UHRF2, EPB41L3, TMC5, STARD10, CRYBG3, SEMA3B, ABHD17C, ATP11B, TIMP3, YES1, ECI1, RTF2, H2AJ, PRKAA1, SIAH2, RILPL2, ANO6, ELOB, VGLL4, SYCE1L, STARD13, MRPS30, SLC27A3, CADPS2, PDIA3, RBM7, MZT2B, SNRNP25, WDFY2, RAB11FIP2, WWC3, ABLIM1, CX3CL1, RBM23, PLPP5, LONRF2, PARP8, RPS4X, CDKL5, SC5D, SMCO4, NFIB, CCDC167, NAB1, MYCBP2, RPL6, MZT2A, MICOS10, TMEM135, PLOD2, TAF1D, TTC32

Column: can-24-3023_supplementary_table_6_suppst6.xlsx-S6O-Ensembl
Genes (62): UBE2E2, CXCL2, VGLL4, SEMA3E, TBC1D5, SUPT4H1, C22orf39, ADRA2A, APOBEC3C, WWC3, HSD17B2, LFNG, TM4SF18, SFMBT2, EIF3L, PPRC1, MZT2A, NCALD, MPHOSPH6, LINGO1, ALB, NDUFA2, GLG1, SUN2, SPRING1, PAPSS2, NNMT, FTO, MYO1B, STEAP2, MAP1LC3B, SC5D, NFE2L2, RPL4, ROCK2, RPL5, RPS4X, ATL1, ECM1, SMCO4, MAML2, CMPK1, NXPE3, SORL1, COL2A1, TUT7, CX3CL1, RBM7, RPS7, CRABP1, BMPR1B, SLC26A3, CYP4F22, PIP, PIK3C2G, AUTS2, SLC46A3, TMEM135, NEK10, EIF3D, MYBPC1, NTN4

Column: can-24-3023_supplementary_table_6_suppst6.xlsx-S6O-HGNC; can-24-3023_supplementary_table_6_suppst6.xlsx-S6O-HGNC_Unique
Genes (63): RPS4X, RPL5, AUTS2, NTN4, PAPSS2, NDUFA2, UBE2E2, MYO1B, CRABP1, PPRC1, FTO, RPS7, ATL1, BMPR1B, LINGO1, MZT2A, SUPT4H1, SUN2, CXCL2, TM4SF18, SORL1, HSD17B2, CX3CL1, ECM1, TUT7, ADRA2A, APOBEC3C, NXPE3, C22orf39, COL2A1, MAP1LC3B, ALB, RPL4, SLC46A3, NPEPL1, RBM7, NEK10, TMEM135, LFNG, NNMT, PIK3C2G, EIF3D, CYP4F22, SC5D, NCALD, SPRING1, SFMBT2, SEMA3E, TBC1D5, MAML2, WWC3, MPHOSPH6, EIF3L, SLC26A3, MYBPC1, ROCK2, PIP, STEAP2, GLG1, SMCO4, CMPK1, VGLL4, NFE2L2

Column: can-24-3023_supplementary_table_6_suppst6.xlsx-S6P-Ensembl; can-24-3023_supplementary_table_6_suppst6.xlsx-S6P-HGNC; can-24-3023_supplementary_table_6_suppst6.xlsx-S6P-HGNC_Unique
Genes (65): CDKL5, TAF7, CEMIP2, APELA, UBE2E3, BCL11A, ACADS, AMIGO2, RAP1GAP2, WWC3, TMPRSS3, FDX1, SFMBT2, HIPK2, PAFAH2, KCNMA1, VTCN1, RSRP1, ARHGAP40, ACSM3, ADAMTS8, SORL1, TM4SF18, PCF11, NAMPT, EFS, IFNGR1, ATP13A4, WNT5A, NNMT, RANBP3L, ZNF587, CMTM7, AK5, C2CD4A, EPB41L4B, ANKFN1, BATF, ZNF300, HMGCLL1, LIMCH1, ACTN1, WWC2, EREG, PEG3, ALOX5, RBM7, TNC, CYP4F22, CACNB4, FXYD3, APOL4, COL4A5, TNFSF11, FRY, SCPEP1, MAGI3, UPK3A, TPM1, SEPTIN4, DNAH5, BDH2, TMEM107, APOBEC3C, WLS
